Paper: PMC5937480
Source: Rummagene, which extracts columns of genes from supplementary tables. Genes are given as human symbols even where the study used another organism, and not in the table's order.

Column: cmar-10-953.nxml--Gene
Caption: 28,952 GWAS SNPs as input data, the ICSNPathway identified 18 SNPs as candidate SNPs (**Table 1**)  Candidate SNPs identified from ICSNPathway analysisHLA-DPB1HLA-DQB1HLA-DRB1HLA-CCOL6A3DSG3KRT32KRT35KRT36LGMNIL6RIL7R
Genes (12): COL6A3, DSG3, HLA-C, HLA-DPB1, HLA-DQB1, HLA-DRB1, IL6R, IL7R, KRT32, KRT35, KRT36, LGMN
